Paper: PMC8844072
Source: Rummagene, which extracts columns of genes from supplementary tables. Genes are given as human symbols even where the study used another organism, and not in the table's order.

Column: 41467_2022_28276_MOESM16_ESM.xlsx-genes-Supplementary_Data_9c_Genes_implicated_by_positional_eQTL_or_chromatin_interaction_mapping_of_SNPs_associated_with_cIMT_in_the_Male_analysis; 41467_2022_28276_MOESM16_ESM.xlsx-genes-Unnamed_1
Caption: Supplementary Data 9c
Genes (18): SNX29, ELMO1, SORCS1, CD2AP, ADGRF4, CENPQ, MEP1A, OPN5, PRELID2, PTCHD4, CRISP2, ADGRF5, CLIC5, C6orf141, MMUT, SHISA9, RCAN2, GSPT1

Column: 41467_2022_28276_MOESM16_ESM.xlsx-genes-Unnamed_8
Caption: Supplementary Data 9c
Genes (19): ELMO1, SHISA9, ADGRF5, MMUT, OPN5, SNX29, CD2AP, C6orf141, SORCS1, PRELID2, CENPQ, MEP1A, CLIC5, PTCHD4, CRISP2, FNDC3A, ADGRF4, RCAN2, GSPT1

Column: 41467_2022_28276_MOESM15_ESM.xlsx-Supp_Data_9b_GeneMap_Female-Unnamed_1
Caption: Supplementary Data 9b
Genes (31): APOLD1, LNX1, GRAMD2A, KRTAP3-3, IGFBP4, KRT31, KRTAP9-6, POFUT3, MYO9A, VPS8, KRT24, FIP1L1, OR1I1, MARF1, GPR19, THAP10, DUSP16, CDC6, KRT19, RAPGEFL1, KRTAP9-7, SMARCE1, BMERB1, SYDE1, RBMS3, RARA, KRT20, TOP2A, KRT222, KRT13, THSD4

Column: 41467_2022_28276_MOESM15_ESM.xlsx-Supp_Data_9b_GeneMap_Female-Unnamed_8
Caption: Supplementary Data 9b
Genes (32): CDC6, RBMS3, GRAMD2A, OR1I1, KRTAP3-3, DUSP16, FNDC3A, KRT20, KRT222, THSD4, RARA, MARF1, KRTAP9-6, APOLD1, VPS8, KRT31, RAPGEFL1, BMERB1, MYO9A, IGFBP4, GPR19, KRT13, SYDE1, LNX1, TOP2A, KRTAP9-7, SMARCE1, POFUT3, THAP10, KRT19, KRT24, FIP1L1

Column: 41467_2022_28276_MOESM14_ESM.xlsx-genes-Supplementary_Data_9a_Genes_implicated_by_positional_eQTL_or_chromatin_interaction_mapping_of_SNPs_associated_with_cIMT_in_the_combined_analysis
Caption: chromatin interaction mapping (on the basis of 3D DNA–DNA interactions) is reported (Supplementary Data **9a, b, c**)  Supplementary Data 9a
Genes (28): MAG, KCNA4, KIF18A, XPNPEP1, AKR1B1, WDR91, USF2, ETV2, CCDC34, CALD1, GPC6, TMEM147, ARL14EP, RBBP8, BDNF, GAPDHS, COX6B1, CYREN, HAUS5, RBM42, LIN7C, ZRANB1, METTL15, ATP4A, UPK1A, SORCS3, BPGM, SORCS1

Column: 41467_2022_28276_MOESM14_ESM.xlsx-genes-Unnamed_1
Caption: chromatin interaction mapping (on the basis of 3D DNA–DNA interactions) is reported (Supplementary Data **9a, b, c**)  Supplementary Data 9a
Genes (29): METTL15, COX6B1, TMEM147, RBM42, SORCS3, CCDC34, AKR1B1, LIN7C, ZRANB1, BPGM, RBBP8, DACH1, KCNA4, MAG, UPK1A, CYREN, KIF18A, CALD1, USF2, ETV2, HAUS5, WDR91, XPNPEP1, SORCS1, ARL14EP, GPC6, GAPDHS, BDNF, ATP4A

Column: 41467_2022_28276_MOESM14_ESM.xlsx-genes-Unnamed_8
Caption: chromatin interaction mapping (on the basis of 3D DNA–DNA interactions) is reported (Supplementary Data **9a, b, c**)  Supplementary Data 9a
Genes (30): UPK1A, SORCS1, ZRANB1, CYREN, MAG, RBBP8, BPGM, GAPDHS, CCDC34, RBM42, FNDC3A, TMEM147, METTL15, ARL14EP, XPNPEP1, GPC6, WDR91, KCNA4, CALD1, DACH1, ETV2, HAUS5, USF2, BDNF, LIN7C, ATP4A, COX6B1, KIF18A, SORCS3, AKR1B1

Column: 41467_2022_28276_MOESM8_ESM.xlsx-SuppData5_SNPs_LookupcIMTGwas-Unnamed_28
Caption: investigated the replication of 47 previous cIMT associations in our GWAS study (Supplementary Data **5**)  Supplementary Data 5
Genes (24): PINX1, ZHX2, SLC17A4, GBP3, PRAG1, PCDH15, ATG4B, AGL, APOE, LRIG1, LDLR, APOC1, DLEC1, SIGLEC6, NEUROG3, CBFA2T3, PIK3CG, AIG1, NEK11, MCPH1, DNAAF2, GALNT2, EBF1, APOB
